Paper: PMC9119986
Gene lists read by software from the paper's tables and supplementary files (Rummagene). Names were converted to human gene symbols, whatever the organism studied; row order is not kept.

Column: 42003_2022_3387_MOESM3_ESM.xlsx-Sheet2-Unnamed_8; 42003_2022_3387_MOESM3_ESM.xlsx-Sheet2-Unnamed_14
Caption: RNAseq raw data will be uploaded into the NCBI, NIH database; supported by NIH **1**  Supplementary Data 1
Genes (10): ATG12 ATG13 ATG14 ATG3 ATG4A ATG5 ATG7 BECN1 SQSTM1 ULK1
